Source: Rummagene, which extracts columns of genes from supplementary tables. Genes are given as human symbols even where the study used another organism, and not in the table's order.

Genes (8): NANOG, POSTN, POU5F1, SOX17, LIN28A, NKX2-5, GAPDH, SOX2
Column: 41598_2024_73975_MOESM2_ESM.docx-1-Gene

Paper: PMC11480346
